Source: Rummagene, which extracts columns of genes from supplementary tables. Genes are given as human symbols even where the study used another organism, and not in the table's order.

Genes (15): PSMD1, RPS13, RPS15, RPS16, RPS17, RPS18, RPS19, RPS20, RPS21, RPS23, RPS24, RPS25, RPS26, RPS27, RPS5
Column: 12870_2024_4952_MOESM2_ESM.docx-6-Variety_Name

Paper: PMC11020775
